Paper: PMC10904810
Source: Rummagene, which extracts columns of genes from supplementary tables. Genes are given as human symbols even where the study used another organism, and not in the table's order.

Column: 41467_2024_45796_MOESM3_ESM.xlsx-Sequences_of_RT-qPCR_primers_x0009__x0009-Unnamed_1
Genes (5): KLHL42 RB1 PCNA E2F1 MCM6

Column: 41467_2024_45796_MOESM4_ESM.xlsx-IgG-Gene_Symbol
Genes (787): GTF3C1 ATP5F1A MRPS5 SFPQ ROCK1 GJA1 TRAM1 HNRNPC RPL37A KCTD5 PRKDC FASTKD5 NCOA5 PRMT5 PTBP2 DCD RUVBL2 RRS1 SSRP1 NUCLEOLIN TMPO PSMA8 SEC61A1 PDCD11 RPS11 IGF2BP3 EXOSC2 PTS PSMC1 ACTL6A CEP350 DIMT1 NIP7 SCYL2 RCC2 DNAJC8 TAF15 EWSR1 HNRNPM GAR1 TOP1 POLR2E MAGEB2 H2BC18 CHTOP ATP5ME FLNA RPLP2 PSMC4 PFKP SNRPA SUN2 COPG1 RPL18 EIF2A NONO HSPD1 RPS2 HNRNPF PRDX3 KRT9 EPB41L3 QPCTL SF3B1 PKM BUB3 PWP1 SCO2 RPL18A TUBB6 U2AF2 SMU1 ALDH18A1 SNRPD3 SRSF4 SAFB POP1 PYGB PRRC2A PRDX6 SPTBN1 IVNS1ABP LDHA CAD BMS1 KRT14 RPL6 SNW1 BCLAF1 ZRANB2 LBR PRDX2 AKAP8 SF3A3 TIMM44 NOL7 PROSER1 SNRPB2 NAT10 SLC38A1 SRSF9 SIRT6 TRIM28 ATP5PB ZNF638 FTSJ3 DDX23 RPS19 REV1 RPL36A ABCC3 MTREX SRRT XRCC5 NOP58 APH1A NAA15 SLC25A11 AP3M1 KCTD2 NAA35 SUCLG1 RPL34 RBM6 DDX46 ADRM1 MYH9 EIF5B HDLBP AARS2 H1-2 H1-4 MT-CO2 TRIP13 RPL24 EIF3CL SPRR1B FLG2 PSMD2 KRT6A SMNDC1 CLASP2 SART1 RPS4X NUAK2 MYO5C NPM1 RFC3 CPSF3 ANKFY1 RPL27 GAPDH HNRNPD EFTUD2 RPL36AL TRIM21 KIF2A SPTAN1 IK MAP4 SNRNP40 RPP38 SMC1A HNRNPH3 LRPPRC SRSF1 STT3A STK38 EIF2S1 HOMER1 SLC25A6 ELAVL1 RPL4 MTA2 SUB1 ZNF326 SNRPC SMARCA5 THRAP3 YTHDF2 MSH6 LUC7L2 RBM26 PRKAR1A MYH6 SRSF6 TRA2A PABPN1 MRPS15 IGLL5 YBX1 DIAPH1 CCT7 TCERG1 USO1 MRPL10 DHX15 TSR1 ACTG1 EIF4A3 ANKRD28 ACTG2 TPM3 CAP2 EEF2 RPS7 LSM11 CDC27 RPS27 DCTN4 TXN SNRPD1 TAGLN2 SEC61B SPINDOC KIF11 MRPS2 DDX47 H1-10 IDH3B KRT17 STT3B EEF1D MRPL11 MRPS26 RUVBL1 WDR33 POLRMT MRPL22 SERBP1 NDUFS1 WBP11 PARP1 DGCR8 UQCRC1 RPL13A PRPF4 RPS6 KRT5 SNRPG GYS1 SRSF5 RRP1 RPS10 EIF3A WARS1 USP39 RPL35A PURA AIMP1 DCTN1 NSUN2 SLC25A5 CCAR1 HSD17B12 CDC5L RPS16 PLRG1 HSPA4 ASNS RANBP9 HTATSF1 ATP1A1 CLTC PFKM G3BP1 RPL7 TAB1 ILF2 RPL28 MYL6 SRP72 JUP RRP9 MEX3D IRS4 PRPSAP1 PLG LSM14A SNRPF RBM5 ZDBF2 MAP3K7 FASN RPL10A RSL1D1 CHERP SMC2 PRDX1 MAP1B SRPK2 TXNDC12 SUPT16H H1-0 THOC6 XAB2 PSPC1 EXOSC7 PRKRA ANKRD17 GTF3C4 NOP56 CCT2 AKAP8L ACTR1A DDX17 SPRR2D FXR2 PHF6 NCAPG AFG2A AIFM1 KRT2 RPA2 MRPS18B H2BC21 DDX18 BCAS2 MRPS6 MORF4L2 MRPL54 LEO1 MEPCE API5 ACIN1 CHLSN MOV10 CFL1 NF1 HNRNPA0 DDX1 RFC5 EMG1 MDN1 KIF12 DDX24 EIF4B LARP1 HNRNPL RPS21 KPLCE TAF4 NKRF NDUFV1 RPS20 KRR1 TAB3 HDX CDC40 STAU1 AP2B1 BRIX1 CPSF2 RPS8 FABP5 SLC25A10 LMNA MRPS35 SAP18 USP15 RPL9 NOP14 KPNB1 NOP2 CEBPZ CLASP1 PSMD14 PSMD1 RANBP10 CCT4 RBM25 SF3A2 ALB LRRFIP1 DOCK7 LRRC59 TIPARP RPN1 MAP7 AGL SLC25A1 DBN1 DDX21 MRPL1 TRMT10C SIN3A CTR9 MYO5B CCT8 CKAP4 MRPL27 FUBP1 EEF1G PSMD3 IPO8 MAD2L1 NOC3L PRPF6 EIF3I RPL22L1 SCAF8 DSP EEF1A1 COPB1 FGFR2 GTPBP1 RBM39 HNRNPK DARS1 RPL23 MAGOH EIF3L CCT6A RIF1 PCBP2 RRP15 RPS3A SNRPB DDX27 RPS18 CAPRIN1 ATP5MF LIMA1 H1-3 TUBB4B RPL13 CAPZB MRPL46 RPLP1 TMOD2 MRPS34 PHAX ARCN1 ATAD3A MRPL37 DNAJC10 COPRS SPIN1 RPS9 POLR1C RPSA TUBB2B RPLP0 VCL NUP107 SAMHD1 EIF2S3 MRTO4 PCNP PPAN-P2RY11 RIOK1 RPL35 DCTN3 GOLGA3 EXOSC5 GATAD2A MTDH HNRNPH2 RPL12 LARS1 HSPA5 FAM120A GTF2F1 GTF2B ATP5PO TRMT6 SFXN1 THOC7 CAPZA1 AP3D1 PHGDH HADH RPL7A RPS3 VCP DDX10 MYBBP1A XRN2 SF3A1 SNRPA1 CD2BP2 EXOSC8 RBM28 ILF3 RPL15 MYO1C PRPF8 NXF1 POGLUT3 CASP14 SPTBN2 SNRPD2 SRSF3 RPL26L1 RBM3 PATL1 RSBN1L CALU RPL14 UPF3B CRNKL1 SF3B3 YWHAG DHX9 PGRMC1 S100A9 DLD MRPL44 PRPF40A EIF4G1 MRPS22 PSMC2 EPRS1 KRT1 EIF2S2 RARS1 KCTD17 EIF2B4 PFKFB3 COPB2 MRPL38 KIF3B NEFL AKAP11 SFSWAP RPL3 TSEN2 DSC1 MYH10 NCLN EIF3B TAF12 CHPF2 CPSF7 RBMX RAN RPL21 OBI1 SMARCA4 ZFR PSMC3 XRCC6 TRMT1L YTHDC1 OTUD4 DKC1 PRPF19 SMARCC2 WDR75 MTHFD1L CKAP5 G3BP2 GTPBP4 MRPS31 ALYREF PTDSS1 FLII TUFM TUBA1C MARK2 ESF1 KRT78 DNAJA2 LTBP1 SON SRRM2 LRRFIP2 PSMC6 H2AC20 OGT TFG TMOD3 ZCCHC8 IMMT KPRP TCOF1 HNRNPH1 CAMSAP3 POLR2A JUN PIP ZC3H18 RALY DDB1 RGPD1 RPN2 RBM17 POLR2B GEMIN4 RRP12 CLNS1A ABCF1 PRRC2C GEMIN5 DNAJC9 CMBL DDX3X IPO9 YWHAZ POP4 LUC7L3 LIN28B SEC16A SDAD1 WDR12 SRSF7 AP3B1 RPL37 SCAF4 ATP5F1C RBFOX3 CNOT1 C1orf35 PLBD2 SRRM1 LMNB1 PPP6R1 WDR77 CORO1C ALG13 ABCF2 RPL19 DYNC1H1 SRP68 PCBP1 HARS2 RPL36 DDX5 FXR1 PPM1F ATXN10 RRP1B SF3B4 CNTNAP4 ALOX12B PFKFB2 IGF2BP2 RBM34 COXFA4 BOP1 NTPCR MFAP1 AP3S1 KRT10 IGF2BP1 NUP214 TCP11L2 SRP14 DBR1 RPL30 HSP90AA1 DDX56 CAPN2 SLC25A3 HSP90AB1 SNRNP70 ALDH1B1 PAM16 PHKB SMC4 ACAP2 HMGN2 MPHOSPH10 MRPS9 SUGP1 RPS28 SF3B2 EXOSC10 GLO1 HMGA1 ARG1 GEMIN2 RPL11 RBM10 MRPS10 PRPF3 FARSB FOXRED1 CARM1 NOM1 SYNCRIP SNRNP200 FAF2 WDR6 GALK1 IDH2 HNRNPR CEP170 STK38L RPS12 SMC3 FOXK1 SLC25A13 XPO1 TJP2 RPS25 PRP4K CIRBP SLC25A24 KARS1 ERH RCL1 KDELR2 PCNA TUBB HNRNPA2B1 CELF5 NUFIP2 SPCS3 DYNC1LI1 AZGP1 DHX30 STRBP PGAM5 DDX50 MCM5 TMOD1 PHF5A EBNA1BP2 HADHB GNL3 PFKL INA PTBP1 SF3B5 EIF3E HRNR NOC4L MAGED2 GSN RPS13 SAFB2 AP2M1 KRT6B HP1BP3 FIP1L1 JAK1 ARGLU1 SSB SSBP1 EXOSC3 PQBP1 TUBB4A CPSF1 TOMM22 MED17 RPL38 VIM MYO1D UBE3C KHDRBS1 ZNF768 POLDIP3 CDC73 ACADM SNRNP35 HSPA9 EXOSC6 MYO1B ZBTB24 RPL23A HNRNPA3 GRWD1 C3 EMD AFG3L2 CCT5 NSF RPL26 KRT16 RPA1 MYL9 GTF2I SLC16A1 DHCR7 FLNB PABPC4 ATXN2L KPNA2 LYAR ZC3HAV1 PTCD3 PSMD10 CCT3 LAS1L CCDC88C FUS
